Paper: PMC12685752
Gene lists read by software from the paper's tables and supplementary files (Rummagene). Names were converted to human gene symbols, whatever the organism studied; row order is not kept.

Column: tacg-18-251.nxml-Table_2-Variant
Genes (16): ASXL1, TET2, NRAS, KRAS, CEBPA, DNMT3A, FLT3, STAG2, RAD21, ETV6, PTPN11, WT1, SRSF2, IDH1, IDH2, SF3B1
